Paper: PMC4653095
Gene lists read by software from the paper's tables and supplementary files (Rummagene). Names were converted to human gene symbols, whatever the organism studied; row order is not kept.

Column: v1.xml-Table_1-Programmed_cell_death_PCD
Genes (17): ATG5, APOL1, CCR5, ACE, MBL2, CXCL12, CCL2, DNASE1, MTMR3, FAS, CR1, TNFRSF1B, CXCL8, CRP, IKZF1, ITGAM, AGT

Column: v1.xml-Table_1-Innate_Immunity
Genes (17): TGFB1, MYD88, MAVS, UBE2L3, TRAF6, IL10, IRAK1, STAT1, CTLA4, IFNG, PTPN22, STAT4, TNFAIP3, TNFSF4, TREX1, IFIH1, TNIP1
